Gene lists read by software from the paper's tables and supplementary files (Rummagene). Names were converted to human gene symbols, whatever the organism studied; row order is not kept.

Genes (851): A4GALT ABCA1 ABHD13 ABHD17B ABTB1 ACER2 ACOT12 ACOT8 ACVR2A ADA2 ADAMTS12 ADAMTS9 ADAMTSL1 ADAT1 ADCY10 ADIPOR2 ADNP ADRM1 AEBP2 AGGF1 AGXT2 AK4 AK6 AKR1B1 AKR1B10 ALDH18A1 ALDH1A1 ALDH7A1 ALDOB ALG6 ALLC ALOXE3 AMACR ANGPT4 ANGPTL2 ANGPTL3 ANKRD13C ANKRD34B ANKRD60 ANXA1 AP1G1 AP3B1 APBA1 APCDD1L APH1A APOOL ARAP2 ARF3 ARFGAP1 ARFGAP3 ARFRP1 ARGLU1 ARHGAP15 ARHGAP36 ARHGAP8 ARHGEF39 ARIH2 ARL13A ARMC7 ARPC4 ARSB ARSK ASB16 ASXL1 ATG4C ATP11C ATP5F1E ATP5PD ATP6V1E1 ATP9A ATXN10 ATXN1L ATXN7 ATXN7L3 AURKA B4GALNT3 B4GALT5 BAZ2B BCAS1 BCAT1 BCKDHB BCL2L1 BCL2L13 BHLHE23 BHMT BID BIK BIRC7 BIVM BMP7 BNC2 BPGM BPI BPIFB2 BPIFB4 BPIFB6 BRIX1 BRPF1 BRWD3 C1QTNF3 C5AR1 C6 C7 CA9 CABLES2 CACHD1 CACNA1C CACNA2D4 CACNB4 CADPS CALD1 CALM1 CAMK1 CAPSL CAPZA3 CARNMT1 CASKIN2 CAST CBLN4 CCBE1 CCDC112 CCDC125 CCDC152 CCDC171 CCDC174 CCDC51 CCDC70 CCDC71 CCDC77 CCDC81 CCDC88C CCM2L CD109 CD180 CD40 CD72 CDC50A CDH22 CDH4 CDK5RAP1 CDK7 CDKN2A CDKN2B CDR2L CEBPB CECR2 CELF4 CEMIP2 CENPH CEP120 CEP78 CFAP100 CHCHD4 CHCHD6 CHM CHRNA4 CHRNA6 CHRNB3 CHST13 CHST4 CHST6 CKMT2 CLCN5 CLEC5A CMYA5 CNTLN COL12A1 COL20A1 COL9A3 COMMD7 COX7A2 CP CPNE9 CREB3 CRELD1 CRHBP CRYZ CSNK2A1 CSTF1 CSTF2 CTH CTNNBL1 CTSA CTSZ CTXN3 CYB5R3 CYP2J2 DAB1 DAB2 DACH2 DALRD3 DCP1B DDX23 DDX27 DENND4C DEPDC1 DEPTOR DERA DHFR DHODH DHX38 DIAPH1 DMGDH DNAI4 DNAJC21 DNAJC22 DNAJC25 DNAJC5 DNAJC6 DNMT3A DNMT3B DNTTIP1 DOCK7 DOK5 DPM1 DTHD1 DUSP15 DYNLT5 DYSF EDIL3 EDN3 EEF1A2 EEFSEC EFCAB11 EFCAB6 EFCAB7 EFNB2 EGFLAM EIF4B ELAVL2 ELL2 ELMO2 ELOVL4 EML5 ENTREP1 EPC2 EPS8 ERAP1 ERC1 ERCC5 ETNK1 F2R F2RL1 F2RL2 F9 FADS6 FAM110A FAM151B FAM81B FBLN1 FBN2 FBXL14 FBXO39 FBXO4 FBXW2 FDXR FEM1C FEZF2 FGF10 FGF13 FGGY FHIT FILIP1 FKBP11 FKBP1A FKTN FLRT2 FMNL2 FOCAD FOXB2 FOXD3 FOXN3 FOXS1 FPGT FSD1L FYB1 G6PC3 GABARAPL2 GABRA3 GABRE GABRQ GADD45A GALC GALNT13 GARNL3 GATA5 GBA2 GCNT1 GCNT7 GDA GDNF GGA3 GHR GID8 GLRX GMEB2 GNA14 GNAQ GNAS GNG10 GNG12 GOLPH3 GOLT1B GPR65 GPR68 GRAMD2B GRB2 GRIN2C GRIN3A GRIP2 GYG1 HACD4 HAPLN1 HAUS6 HCK HDHD5 HDX HELZ2 HID1 HINT2 HM13 HMGCS1 HMGN3 HMGN5 HOMER1 HOOK1 HOOK3 HPS3 HRH3 HSDL2 HTR1B IAPP ID1 IHO1 IL12RB2 IL17RA IL23R IL7R IMPDH2 IMPG1 INIP INPP5A IQGAP2 IRAK1BP1 IRF9 IST1 ITGB3BP JAGN1 JAK1 JMY JPT1 JUN KANK4 KARS1 KBTBD12 KBTBD8 KCMF1 KCNG1 KCNK10 KCNK13 KCNN2 KCNQ2 KCTD2 KDM5A KGD4 KIAA0753 KIAA0930 KIAA1328 KIAA1755 KIAA1958 KIF3B KIF5C KLF15 KLF4 KLF9 KLHDC8B KLHL4 KYNU LAMA5 LAMB2 LCA5 LEPR LEPROT LHFPL2 LHFPL4 LHX8 LIFR LIG4 LLGL2 LMBRD2 LMNB1 LMO3 LMX1B LOX LPAR1 LPL LRIG1 LRP1 LRRC40 LRRC7 LRTM2 LSM12 LSM14B LSM3 LYPD6 LYPD6B MAGI1 MAMDC2 MAPRE1 MARVELD3 MAST4 MBD5 MC3R MCAT MCF2 MCHR1 MCM2 MCTP1 MED31 MEGF10 MEI4 MGLL MGST1 MICAL3 MIER1 MIF4GD MIMS2 MLLT3 MMADHC MMP9 MOCS3 MPPED1 MRGBP MRPL17 MRPL50 MRPL58 MRPS7 MSH3 MSH4 MSMP MTG2 MTMR12 MTMR14 MTX3 MUSK MYLK2 MYO6 MYSM1 MYT1 NAA20 NADK2 NALF1 NCOA5 NDUFAF3 NEB NEGR1 NELFCD NFATC2 NFIA NIM1K NINJ2 NIPSNAP3A NKAIN4 NKX6-2 NMI NMRK1 NNT NOX1 NPBWR2 NPEPL1 NPR1 NPR2 NPR3 NRDE2 NRG1 NRSN2 NSFL1C NTSR1 NUP155 NUP50 NUP85 NWD2 OGFR OGG1 OMA1 OPRL1 ORC4 OSBPL2 OSMR OSTF1 OTOP2 OTOP3 OTP OXCT1 P4HTM PACSIN2 PAIP1 PALM2AKAP2 PARD6B PARVB PARVG PATJ PCDH19 PCDH7 PCIF1 PCK1 PCMTD2 PCSK1 PCSK5 PDE3A PDE4B PDE8B PDRG1 PDYN PDZD2 PEDS1 PEX26 PGAP4 PGGT1B PGM1 PHAX PHF21B PHIP PHLPP2 PIK3C2G PIK3R1 PIMREG PITPNM3 PLCXD3 PLCZ1 PLEKHA5 PLIN2 PLPPR1 PLTP PLXNA1 PLXNB1 PMAIP1 PMEPA1 PNPLA3 PODXL2 POF1B POFUT1 POFUT3 POGLUT2 POU3F4 PPDPF PPFIBP1 PPIC PRDM6 PRELID3B PRICKLE2 PRKAA1 PRKAR2A PRLR PRPF40A PRPF6 PRR5 PRRC1 PRRT3 PRUNE2 PSAT1 PSD3 PSMA7 PSMC1 PSMD6 PSMF1 PTAR1 PTBP3 PTGER3 PTGER4 PTGR1 PTPN1 PTPN21 PTPRG PTPRO PXDNL PYROXD1 QRICH1 QTMAN RAB22A RABGGTB RAD1 RAD17 RAD21L1 RAD23B RAD52 RAE1 RAI14 RALGPS1 RANBP3L RASGRF2 RAVER2 RBM38 RBM43 RECQL REM1 RERG RERGL RFESD RGP1 RGS19 RHOBTB3 RIBC2 RICTOR RIF1 RIPOR3 RND3 RNF114 RNF170 RNF20 ROR1 RORB RPE65 RPL37 RPRD1B RPRM RPS21 RPS23 RPS6 RPS6KA5 RPS6KA6 RPUSD3 RSPO4 RTEL1 RTF2 RUSC2 RUVBL1 RXFP3 S100Z SALL4 SAMD10 SAMM50 SAXO1 SCAMP1 SCRT2 SCUBE1 SCX SDCBP2 SEC61A1 SELENOP SENP6 SERBP1 SGF29 SGIP1 SH3BGRL SH3BGRL2 SH3GL2 SHISAL1 SIRPA SKIC3 SKP2 SLC10A2 SLC12A2 SLC12A5 SLC13A5 SLC15A5 SLC16A5 SLC17A9 SLC1A3 SLC24A2 SLC25A19 SLC25A20 SLC25A26 SLC2A8 SLC30A5 SLC35D1 SLC35H1 SLC41A3 SLC44A1 SLC44A5 SLC45A2 SLC46A2 SLC52A3 SLC6A12 SLC6A13 SLC6A6 SLC6A8 SLC9A8 SLCO1A2 SLCO1B1 SLCO1C1 SLCO4A1 SLITRK4 SMC1B SMC2 SMC5 SMTNL2 SNAI1 SNCAIP SNPH SNRPB SNTN SNX2 SNX21 SNX24 SNX30 SOX12 SOX18 SOX3 SOX5 SPAG8 SPATA2 SPATA7 SPATS2 SPEF2 SPO11 SRFBP1 SRMS SRPX2 SRSF11 SRXN1 SS18L1 SSBP2 STAM2 STK35 STMN3 STRAP STX16 SUB1 SULT4A1 SUMO2 SUSD1 SVEP1 SYNPR SYTL4 TACSTD2 TADA3 TAF4 TAL2 TANC1 TARS1 TAT TBC1D20 TBCA TCEA2 TCF15 TCFL5 TCTN3 TDP1 TEKT1 TENT2 TENT5D TERF2IP TESK1 TEX30 TFAP2C TGM2 THAP1 THBS4 THOC7 TLE4 TLN1 TM2D1 TM4SF18 TM9SF4 TMA7 TMC1 TMEM101 TMEM121B TMEM167A TMEM215 TMEM38B TMEM8B TMEM94 TNFAIP6 TNFRSF6B TNFSF13B TNMD TNNC2 TNNI3K TOPORS TPD52L2 TPM2 TPRA1 TPX2 TRIM36 TRPM3 TRPM6 TSEN54 TSHZ2 TSPAN6 TSPO TTC33 TTC7B TTC8 TTI1 TTK TTLL1 TTLL12 TTLL3 TTLL9 TUBB1 TXN TXNDC17 TXNRD3 TYW2 TYW3 UBE2C UBE2V1 UBTF UCKL1 UGCG UPK3A UROC1 USH1G USP1 USP18 USP19 VAPB VCAN VPS13A VSTM2L WDR41 WDR6 WDR70 WDSUB1 WFDC2 WFDC8 WLS WNK1 WNT5B WNT7B WSCD1 XAF1 XKR7 XKRX XPC XRCC4 YTHDF1 ZBTB34 ZBTB43 ZBTB46 ZC3H14 ZCCHC9 ZEB2 ZFAND5 ZFHX3 ZFP64 ZFR ZFYVE16 ZNF217 ZNF335 ZNF512B ZNF608 ZNF711 ZNF821 ZNF831 ZRANB2 ZSWIM1 ZSWIM3 ZXDC
Column: 12864_2020_6900_MOESM11_ESM.xlsx-Sheet1-Supplementary_table_S7_Gene_annotation_of_genomic_regions_with_strong_selective_sweep_signals_in_Xichuan_black-bone_chickens
Caption: candidate genes within these sweeps were associated with black-skin (Fig. 5a & Supplementary Table **S7**)  Additional file 11: Supplementary Table S7. Gene annotation of genomic regions with strong selective sweep signals in Xichuan black-bone chickens

Paper: PMC7376702
